Paper: PMC9939282
Source: Rummagene, which extracts columns of genes from supplementary tables. Genes are given as human symbols even where the study used another organism, and not in the table's order.

Column: jrd-69-010.nxml--Gene
Caption: as an internal control. The primers used to amplify each gene are listed in **Table 1**  Primer sequencesGAPDHOCT4BaxATG12NANOGBcl2SOD2SOD1SIRT1BECLIN1
Genes (7): ATG12, GAPDH, NANOG, POU5F1, SIRT1, SOD1, SOD2
